Paper: PMC10960037
Gene lists read by software from the paper's tables and supplementary files (Rummagene). Names were converted to human gene symbols, whatever the organism studied; row order is not kept.

Column: 41467_2024_46441_MOESM1_ESM.pdf-0-Antibody_target; 41467_2024_46441_MOESM3_ESM.pdf-0-Antibody_target
Genes (20): CD4, CD68, CD47, IL21, SLC6A4, IL4, ITGB3, CD38, CCR4, ITGAV, DRD2, CTLA4, PRSS3, CCR6, CD8A, SLC2A4, TFRC, IL9, SLC2A1, CD19
